Paper: PMC3575489 (part 3 of 4)
Source: Rummagene, which extracts columns of genes from supplementary tables. Genes are given as human symbols even where the study used another organism, and not in the table's order.

Column: pone.0056761.s009.xls-genesets-Unnamed_53
Genes (95): CARD18, CCN1, CD38, CDC7, CDKN2A, CHEK2, CLEC4A, CMKLR1, CNOT6, COX6B2, CTSO, CYP2E1, E2F2, EGF, EGR2, EXOC4, F11R, FADS2, FGD3, FGD6, FGFBP1, FLT4, FN1, FRS2, FRZB, GCHFR, GDF15, GJB1, GLRA3, GPX2, GRM6, HDAC6, HDAC7, HDAC9, HES1, HMMR, HSP90AB1, HTR2C, IFNA16, IFNA21, IFNB1, IFNL2, IL12A, IL1A, IL1R1, IL2RG, IL4, IPCEF1, IRAK1, ITGAM, JUN, KAT2B, KCNH1, KRAS, KRT5, MAD2L2, MAP2K1, MAP2K4, MAP2K5, MAP3K2, MAPK3, MAPKAPK3, MMP10, MSH4, MT2A, NDUFA6, NDUFV1, NEIL1, NEUROD1, NFATC4, NME3, NR1H2, PALS1, PCK2, PFKL, PI4KA, PKM, PLAU, PLCG2, PML, PRKCB, PRKCG, PTPRM, RPL37, SH3GLB1, SLAMF1, SNAI1, SP1, SULT2B1, SYNJ2, TFAP2B, TNFRSF12A, TSC1, VEGFA, WNT9A

Column: pone.0056761.s009.xls-genesets-Unnamed_54
Genes (98): ACKR3, CCL4, CCR4, CDK1, CDKN2B, CHST1, CNTN1, COX6C, CYP2F1, DAB2, DDX19B, EGFR, ELAVL3, ERH, ETFB, F11R, FADS3, FGF1, FGF11, FGFR3, FLNA, FN1, FRS3, FSHB, GCLC, GDF2, GJB2, GLG1, GP5, GRM7, HDAC7, HES5, HNF4A, HRAS, HSPD1, HTR3A, IFNA17, IFNA2, IFNA4, IFNLR1, IGF1R, IGSF8, IL12B, IL1B, IL1R2, IL3, IL4R, INHA, IRAK2, IRS1, ITGAV, KCNH2, KIT, KLK2, LAT, MAP2K1, MAP2K2, MAP2K6, MAP3K3, MAPK1, MAPK7, MAPKAPK5, MMP11, MSH5, MT3, NDUFA7, NDUFV2, NECTIN1, NEIL2, NFKB1, NOG, NR1H3, PALS1, PAWR, PDIA3, PDK2, PDPK1, PFKP, PLAUR, PNKP, PPARA, PPP3CA, PRLHR, PTPN11, RPL37, SMAD3, SNAI2, SPON1, SRA1, TAT, TFE3, TGFB1I1, THBS1, TNFRSF13B, TPI1, TSC2, VEGFB, WNT9B

Column: pone.0056761.s009.xls-genesets-Unnamed_55
Genes (92): CDK2, CHRM1, CHST10, CNTN2, COL9A1, COX7A1, CSF1, CYP2J2, DCTN2, DDX41, ELK1, EP300, FDXR, FGF10, FOSL1, FZD1, G6PC1, GALR2, GCLM, GDF3, GNL2, GP9, GRM8, GSR, HDAC2, HDAC8, HES6, HLA-A, HSPE1, HTR4, ICAM1, IFNA2, IFNA5, IFNG, IFNL1, IL12RB1, IL2, IL3, IL38, IL3RA, IL5, IL6, INHBA, ITGAX, ITGB1, JUN, KCNJ1, KLF5, KLK3, LCK, MAP2K2, MAP2K5, MAP2K7, MAP3K7, MAP3K8, MAPK3, MAPK8, MAX, MMP13, MSH6, MTF1, NDUFA8, NECTIN3, NFKB2, NOCT, NOTCH2, NR1H4, NTHL1, PALS1, PDK4, PGF, PIM2, PLAGL1, PLG, PLIN1, PMEPA1, PPP3CB, PRDX1, QRFPR, RAC1, REL, RPL37A, SMAD4, SNAI3, SPON2, STAT5A, TH, TNFRSF13C, TNR, VEGFC, VEGFD, ZIC2

Column: pone.0056761.s009.xls-genesets-Unnamed_56
Genes (90): ALDH1L1, BPTF, CCL4L1, CDK4, CHRM2, CHST2, CNTN6, COX7A2, CSF1R, CTNNA1, CYP3A4, DHCR7, ERBB2, FGF11, FLT1, FRK, FZD10, G6PD, GDF5, GEM, GLA, GNAI1, GPA33, GSTM3, HEY1, HLA-B, HRH1, HSPA9, HSPH1, HTR5A, ICAM2, IFNA21, IFNA6, IFNG, IL10, IL12RB2, IL23R, IL2RB, IL36RN, IL4, IL6, INHA, INHBB, ITGB1, JUN, KCNJ11, KLK5, LCP2, LITAF, LTA, MAD1L1, MAP2K3, MAP3K1, MAP3K2, MAPK1, MAPK8, MCM2, MEF2A, MMP2, MUTYH, MYC, NDUFA9, NECTIN4, NFKBIA, NPFFR1, NPTX1, NR1I2, OGG1, PALS1, PDPK1, PGK1, PIP4K2B, PLTP, PPA2, PPP3CC, PRDX2, PROC, RAC2, RELA, RPL38, SOX10, STAT5B, STK17A, TAB1, THBS2, TMPRSS2, TNFRSF14, TPO, TRAPPC4, UBR5

Column: pone.0056761.s009.xls-genesets-Unnamed_57
Genes (92): CCL5, CD86, CDK5R1, CHRM3, CHST3, CNTNAP1, COX7A2L, CTNNB1, CX3CL1, CYP3A5, DKC1, DNAJB2, FARP2, FEZ1, FGF12, FN1, FZD2, GAB1, GADD45B, GDF6, GIPR, GLDC, GLRX2, GNAI2, GSTO1, HEY2, HLA-C, HRH2, HTR7, ICAM1, ICAM3, IFNA4, IFNA7, IGF1, IGFBP6, IL10RA, IL13, IL2RG, IL36A, IL4R, IL6, IL6R, INHBA, ITGB2, JAG1, KCNJ3, KRAS, KRT18, LBP, LTA, MAD2L1, MAP2K1, MAP2K6, MAP3K11, MAPK1, MAPK10, MAPK9, MCHR1, MCL1, MCM3, MED12, MEF2B, MMP3, MYC, N4BP2, NDUFAB1, NFKB1, NFKBIB, NOS1, NR1I3, NRCAM, PARP1, PHKA2, PKM, PLCB1, PPARA, PPP3R1, PRDX3, PROS1, RAC1, RELB, RPL39, SDHA, SHC1, SPP1, STK17B, TAB2, THBS4, TNF, TNFRSF17, TYR, VEGFA

Column: pone.0056761.s009.xls-genesets-Unnamed_58
Genes (86): CARD18, CDK5RAP1, CHRM5, CHST4, CNTNAP2, COX7B, CTLA4, CX3CR1, CXCL12, CXCL8, CYP3A7, DTYMK, DUSP1, FGF13, FGF5, FST, FZD3, GAS1, GCG, GDF7, GLRA1, GNAI3, GPR156, GPX2, GSTP1, HEYL, HLA-C, HRH3, ICAM2, IFNA5, IFNA8, IL10RB, IL13, IL18, IL31RA, IL37, IL5, IL7, ISL1, ITGB3, JAG1, JAG2, KCNJ4, KRT19, LEF1, LTBR, MAD2L2, MAP2K2, MAP3K14, MAPK1, MAPK10, MAPK3, MCM4, MDM2, MEF2C, MMP7, MPP7, NDUFB1, NFKBIA, NFKBIE, NLK, NR2C1, NRG1, PARP3, PHKG2, PIDD1, PLAUR, PLCB2, PMP22, PPARD, PRDX4, PRKCA, PROKR1, RAC1, RPL39, RUNX1, SERPINA1, SLAMF6, STAT3, TFPT, TIMP3, TNFRSF18, TYRP1, UGT2B15, VEGFD, WNT1

Column: pone.0056761.s009.xls-genesets-Unnamed_59
Genes (89): CDK5RAP3, CHRNA7, CHST5, COX7B2, CTLA4, CXCL1, CXCL8, CXCR2, CXCR4, CYP4A11, DUSP22, EIF2S2, FGF14, FLNA, FXN, FZD4, GAS2, GCK, GLRA2, GPX1, GPX3, GRN, GSTT1, HCLS1, HLA-DMB, HOXB4, ICAM3, IFNA6, IFNB1, IL11, IL18R1, IL1A, IL36B, IL3RA, IL5RA, IL9, ITGB4, JAG1, JUN, KCNJ5, KIR2DL1, KRT86, LEFTY1, LGI1, LHCGR, LY96, MALT1, MAP2K1, MAP3K2, MAPK1, MAPK11, MAPK12, MAPK7, MAPK8, MCL1, MCM2, MCM5, MEF2D, MMP10, MMP9, MPP7, MSTN, NDUFB1, NR2C2, NRAS, NRP1, NTHL1, PIK3CA, PINX1, PLCB3, POPDC2, PPARD, PPARG, PRDX5, PRKCA, PROKR2, PRPS1, RAC1, RPL4, RXRA, SDHB, SERPINA5, STEAP1, TNF, TNFRSF19, TYROBP, UGT2B17, VCAN, WNT8B

Column: pone.0056761.s009.xls-genesets-Unnamed_60
Genes (90): CCL7, CDK9, CHST6, COX7C, CTLA4, CTNND1, CXCL10, CXCR2, CYSLTR1, DES, E2F1, ENOSF1, FGF16, FLNA, FOXG1, FZD5, GDF9, GLRB, GPD1, GPX2, GPX4, GRP, GSPT1, HCCS, HLA-DOA, HMOX1, HR, HRAS, ICAM4, IFNA7, IL11, IL11RA, IL1B, IL2, IL36G, IL4R, IL6, INHA, ITGB5, JUNB, KCNJ6, KIR3DL1, KISS1, KRT15, LEFTY2, LTB4R, MAL, MAP2K1, MAP2K2, MAP2K3, MAP2K7, MAP3K3, MAPK12, MAPK3, MAPK4, MAPK9, MCM3, MCM6, MDM2, MKNK1, MMP7, MPP7, MTA1, NDUFB2, NPFFR2, NPR1, NR2E1, NRP2, NUDT1, PAK1, PDE1A, PIM1, PLCB4, PMS1, POR, PPP2R3B, PRDX6, PRKCB, PTGS2, RAC2, RELT, RPL4, RXRA, SERPINC1, SMARCA4, TCF3, TNFRSF1A, UGT2B28, UQCRB, YWHAH

Column: pone.0056761.s009.xls-genesets-Unnamed_61
Genes (88): CDKN1A, CHST7, COX8A, CTNND2, CXCL12, CYP4B1, CYSLTR2, DHH, E4F1, EXOSC7, FGF17, FLNB, FOXG1, FZD6, GP1BA, GPD2, GPR83, GPX3, GPX5, GREM1, HAND2, HLA-DOB, HMOX2, HUS1, ICAM5, IFNA8, IFNG, IL12A, IL2, IL21R, IL5RA, IL6, IL6R, INHBA, ITGAL, ITGB7, KCNMB1, KIR3DL1, LHB, LIF, LPXN, LTB4R2, MAP2K4, MAP2K7, MAP3K4, MAPK1, MAPK13, MAPK6, MARK4, MCM4, MCM7, MDM4, MICA, MKI67, MKNK1, MKNK2, MME, MMP7, MPP7, MTA2, NDUFB3, NPR2, NR2E3, NTN1, OGG1, PAK2, PATJ, PDE1B, PLCD1, PMS2, PPEF1, PRDX4, PREX1, PRKCG, RAC3, RP1, RPL41, RXRB, SERPIND1, SMAD4, SPI1, TCF4, TNFRSF1A, TNFRSF1B, TXLNA, UGT2B4, UQCRC1, ZEB2

Column: pone.0056761.s009.xls-genesets-Unnamed_62
Genes (83): ACHE, CCL8, CDKN1B, CHST8, CX3CL1, CXCL13, CYC1, CYP4F8, CYSLTR2, DLL1, EDNRA, FGF18, FLNC, FZD7, FZD9, GP1BB, GPX4, GRB10, GRHPR, GRIA1, GSC, HGF, HLA-DPA1, IFNAR1, IGSF1, IL12B, IL15, IL17B, IL20, IL27, IL6, IL6ST, IRF1, ITGB8, JAK2, JAM2, KCNN1, KIR3DL3, KIR3DS1, LHCGR, LRATD1, LTA, LTBP4, MAOA, MAP2K4, MAP2K6, MAP3K5, MAPK14, MAPK7, MC1R, MCM5, MDK, MDM2, MED4, MICB, MKNK2, MPPE1, MSH2, MSX1, MTSS1, MYC, NDUFB4, NR2F1, NRAS, PAK3, PAK6, PCBP4, PDE4B, PLCG1, PPM1D, PRG3, PTK2, RHOA, RPL41, RXRG, SAT1, SELENOM, SERPINE1, SRF, TFPI2, TLE1, TNFRSF1B, UQCRFS1

Column: pone.0056761.s009.xls-genesets-Unnamed_63
Genes (81): ANOS1, APBA1, CDKN1C, CLU, CX3CR1, CXCL14, CYP51A1, DNMT3B, DRD1, EGFR, FASN, FGF19, FLT1, FZD8, GBX2, GPX5, GRB2, GRIN1, HCST, HIF1A, HIPK2, HLA-DPB1, HSF1, IFNAR2, IL12RB1, IL1B, IL21, IL2RA, IL6R, IL7, IRF4, JAM3, JUP, KCNN2, KIR3DL2, KLRC1, KMT2A, MAD1L1, MAOB, MAP3K1, MAP3K5, MAP3K7, MAPK3, MAPK8, MC2R, MCM6, MDK, MDM2, MMP7, MPPE1, MT3, MYB, MYC, NCR1, NDUFA1, NDUFB5, NFKB1, NR2F2, ORC1, PAFAH1B1, PAK4, PAK5, PCNA, PDGFB, PDIA3, PDPK1, PLCG2, PPP1CA, PRNP, PXN, RPL41, SCD, SELENON, SERPINF2, SLC2A1, SMAD2, STAT3, TNFRSF21, TNFRSF25, UQCRH, WIF1

Column: pone.0056761.s009.xls-genesets-Unnamed_64
Genes (83): AIFM1, APBA1, BAD, CDKN2A, COMT, CXCL12, CXCL16, ECI1, EDNRA, EHF, EP300, FAS, FGF2, FN1, FZD9, GLRA1, GPX6, GRPR, GSK3A, GSR, HGF, HLA-DQA1, HPSE, HSPA12A, ID1, IFNB1, IL12RB2, IL22, IL3, IL7R, IVL, KATNB1, KCNN3, KIR3DL3, KLRC2, KRAS, L1CAM, MAD2L1, MAP3K14, MAP4K1, MAPK10, MAPK8, MAPK9, MAX, MC3R, MCAM, MCM7, MIF, MPPE1, MT3, MUC1, MYC, MYLK2, MYOD1, NCR2, NDP, NDUFA10, NDUFB6, NFATC3, NFKB1, NFKBIA, NR2F6, ORC2, PAK6, PARD3, PDGFC, PIK3CB, PLK3, PNKP, PPP1CB, PTGS1, RAC1, RPL41, SCP2, SELENOP, SERPING1, SKP2, SLC2A3, SMAD2, STAT5A, TGFB1, TNFRSF25, WNT1

Column: pone.0056761.s009.xls-genesets-Unnamed_65
Genes (84): APOE, BCAM, CCR1, CDKN2B, CRABP1, CXCL3, CXCL8, CXCR3, DHRS3, EDNRB, ELF5, FBXO8, FGF1, FGF20, FYN, GNAO1, GRIN2D, GSK3A, GSK3B, H6PD, HCRTR2, HLA-DQA2, HRAS, HSPA2, ID1, ID2, IFNE, IL13, IL24, IL31RA, IL6, IL9R, JAG1, KAT8, KCNN4, KLRC3, LLGL1, MAP3K3, MAP4K3, MAPK8IP1, MAX, MC4R, MDM2, MKNK2, MMP1, MMP9, MPPE1, MT2A, MTCH1, MYCL, MYD88, NCR3, NDRG1, NDUFA11, NDUFB7, NFKB1, NFKBIA, NFYB, NGF, NHSL3, NR3C1, ORC3, PAK1, PAK5, PARD6B, PDGFD, PLCB1, PMS1, POLD3, PPP1CC, PRKACA, PTGS2, PTK2, RAC1, RPL41, SCP2, SELENOW, SMAD3, SPP1, STAT5B, TFPI, TGFB2, TNFRSF4, TNFRSF9

Column: pone.0056761.s009.xls-genesets-Unnamed_66
Genes (82): ASCL1, CCR10, CDKN2C, CRYAA, CXCL5, CYB5R4, DDR1, ECHS1, EGFR, ELN, FEZ1, FGF10, FGF21, GPR45, GRB2, GSK3B, GSS, GYS1, HAAO, HLA-DQB1, HRH3, HSPA4, ID3, IFNG, IL13RA1, IL26, IL4, IL7, IRF1, JAG2, KAT7, KCNQ1, KLRC4, KPTN, LLGL2, LTA, LY9, MAP3K7, MAPK1, MC5R, MDM2, MKNK1, MMD, MMP11, MPEG1, MPPE1, MTSS1, MYC, NDUFA12, NDUFB8, NF1, NF2, NFAT5, NFKB1, NGF, NODAL, NOS2, NR3C2, NRAS, ORC4, PAK2, PAX3, PDCD1, PDGFRA, PLCB2, PMS2, POLL, PPP1R3A, PRKACB, PRMT1, PXDN, RAC1, RAF1, RPL41, SFXN2, SLC27A1, SNAI1, STAT6, STC1, TGFB3, THBD, TNFRSF6B

Column: pone.0056761.s009.xls-genesets-Unnamed_67
Genes (80): ARHGAP35, ASCL2, CCR2, CD27, CD40LG, CDKN2D, CRYAB, CXCL8, CXCR2, DDR2, EHHADH, EMP1, ERBB2, FGF11, FGF22, FMNL2, FOXO4, GRIK1, GYS2, HBG1, HLA-DQB2, HMOX2, HSPA5, HTR1B, ID4, IFNA1, IFNA2, IFNGR1, IL13RA2, IL3, IRF2, JUN, KCNQ2, KIR2DL1, KLRD1, KRT1, LIMK1, MAEA, MMP13, MNAT1, MPL, MPPED1, MTNR1A, NCAM1, NDUFA13, NDUFB9, NFATC1, NFKB1, NFKB2, NFKBIA, NGFR, NME1, NMUR2, NOS2, NR4A1, NRG1, NUP62, ORC5, PAK3, PAX5, PDGFA, PDGFRB, PDK1, PLCB4, PPP2CA, PRKACG, PRKDC, PXDNL, RAC2, RAPGEF2, RPL5, RPS6KB1, SLC11A1, SLC27A2, SNAI2, TAB1, TAGLN, TCF7L2, TMEFF1, VWF

Column: pone.0056761.s009.xls-genesets-Unnamed_68
Genes (84): ATXN3, CCR3, CDKN3, CSF2, CXCL9, DGCR6, EMP2, ERBB3, FAAH, FARSB, FASLG, FGF12, FGF23, GADD45B, GRIN1, GSK3B, HK2, HLA-DRA, HNRNPM, HSPA6, HTR2A, IFNAR1, IFNB1, IFNG, IFNGR2, IL15, IL4, IL9, IRF2BP1, ITGA5, KCNQ3, KIR2DL2, KLF10, KREMEN1, KRT10, LGMN, LSP1, MAGI1, MAPK10, MCAM, MMP9, MOS, MPPED1, MTCP1, MTNR1B, NAB2, NDUFA2, NDUFC1, NEUROG2, NFATC2, NFKBIA, NME1, NME2, NOS2, NPPA, NPY1R, NR4A2, NRG2, ORC1, ORC6, OXA1L, PAK4, PAX6, PDGFB, PECAM1, PIK3CA, PLCB1, PLD1, PPP2R1B, PRKAR1A, RAC1, RAC3, RAD18, RNF7, RPL5, RPS6KB2, SLC11A2, SLC27A4, SORBS1, TAB2, TEK, TMEM132A, TNFSF14, TP53AIP1

Column: pone.0056761.s009.xls-genesets-Unnamed_69
Genes (83): AZU1, CCR4, CD70, CGRRF1, CTPS1, CXCR1, DSC2, EMP3, ERBB4, FABP1, FGF13, FGF3, GAL3ST1, GEMIN5, HGF, HLA-DRB1, HMOX1, HPGD, HRAS, HSPA8, HTR3A, IFNAR2, IFNG, IFNK, IGF1, IL15RA, IL5, IL9R, IRF2BP2, ITGAV, KAT2B, KCNQ4, KIR2DL3, KREMEN2, KRT14, LARGE2, LTA, LTB4R, MAGI2, MAP2K4, MAPK11, MAPK14, MFGE8, MPPED2, MXI1, MYD88, NCAM1, NCKAP1, NDUFA3, NDUFC2, NFATC3, NME4, NOTCH1, NPY, NR4A3, NRG3, NTN1, OPRD1, ORC2, PAK6, PAPPA, PCNA, PDGFRA, PGR, PIK3CA, PIK3CB, PLCB2, PLD2, PNKP, POU3F3, PPP2R2A, PRKAR1B, RAD21, RAF1, RPL6, SCARA3, SLC27A5, SLC30A1, SRC, TF, TLX1, TNFSF15, TSPAN13

Column: pone.0056761.s009.xls-genesets-Unnamed_70
Genes (84): ADGRB1, CCR5, CD70, CHEK1, COXFA4, CXCL10, CXCR2, DSC3, ENPEP, F2R, FABP2, FGF14, FGF4, GOLGA2, HDAC4, HLA-DRB4, HPRT1, HRAS, HSD17B8, HSPA9, HTR3B, IFNB1, IFNW1, IGF1, IGF1R, IGFBP3, IL16, IL6, IRF3, ITGB1, KCNS1, KIR2DL4, KRT5, LEF1, MAGI3, MAP2K1, MAPK12, MAPK3, MPPED2, MYBL2, NCAM2, NDN, NDUFS1, NFATC4, NFKB1, NFYA, NOTCH2, NR4A3, NR5A1, NRTN, NTSR2, OPRD1, OPRK1, ORC3, PAOX, PAQR7, PCBP4, PDGFRB, PDPK1, PGR, PIK3CB, PIK3CD, PKMYT1, PLCB3, PLD3, POR, POU4F1, PPP1R15A, PPP2R3A, PRKAR2A, RAD23A, RELA, RPL6, SELENOS, SH2D2A, SHC1, SLC27A6, SLC30A3, SSX2IP, STBD1, TFF3, TP53, TWIST1, WT1

Column: pone.0056761.s009.xls-genesets-Unnamed_71
Genes (81): ADGRF1, AFDN, CACNA1A, CCR6, CHMP1A, CHRM4, COXFA4L2, CXCR3, CYP11A1, DSCAM, FABP7, FGF16, FGF5, GNA14, GXYLT1, HDAC7, HLA-E, HSPB1, IBSP, ICA1, IDH3B, IFNG, IGF2, IKZF1, IL10, IL17A, IL6, IL7, IRF4, ITGB3, KCNS2, KIR2DL5A, LFNG, LRP5, MAPK13, MAPK14, MAPK8, MPZ, MYC, NDP, NDUFS2, NEO1, NFKBIA, NFYB, NR5A2, NRAS, NTF3, NUMB, OPRK1, OPRL1, ORC4, PDPK1, PGRMC1, PHB1, PIK3CD, PIK3CG, PIK3R2, PLAU, PLCB4, PLK1, PPARG, PRDX1, PRKACA, PRKAR2B, PRKDC, PRMT2, PTK2B, PTN, PTPA, RAD23B, RIPK1, RPL7, SELENOP, SHC2, SLC30A4, SORBS1, SOS1, TCF7, TFRC, TP53BP2, VCAN

Column: pone.0056761.s009.xls-genesets-Unnamed_72
Genes (82): ACSL1, AFDN, CCR7, CD9, CHRM5, CXCL8, CXCR4, CYP11B2, DSG1, EPHB4, FGF17, FGF6, FGFBP1, GM2A, GNAL, GPRC5A, HES1, HLA-F, HSPB2, IDO1, IFNGR2, IGF1, IGFBP1, IL10, IL12A, IL17C, INHBA, IRF5, KCNMA1, KCNS3, KDR, KIR2DL5B, LMO2, LRP6, MAPK14, MAPK8, MYD88, NCAM1, NDUFA5, NDUFS3, NFYC, NGFR, NPM1, NR6A1, OPRM1, ORC5, OSGIN1, PABPC1, PAK1, PCDH1, PDPK1, PGRMC2, PIK3CA, PIK3CG, PIK3R1, PLAGL1, PLAUR, PPIA, PPP2R5A, PRDX2, PRKACA, PRKACB, PRKCA, PRKDC, PRMT1, PTCH1, PTK2, RAC1, RAD1, RAD50, RPL7, RPS6KA1, SFTPD, SIGMAR1, SLC30A5, SOS2, SPHK1, TCF7L1, TGFA, TP73, UBC, VIM

Column: pone.0056761.s009.xls-genesets-Unnamed_73
Genes (77): AFDN, CCR8, CD101, CELSR1, CHRNA1, CXCR6, CYP1A1, EPS15, FASN, FGF18, FGF7, GNAQ, GNPDA1, H2AC6, HES4, HLA-G, HSPA4, HSPB3, IGF1R, IKBKB, IL10RA, IL12B, IL17RA, IL9, INHBB, IRF6, KCNMB4, KIR2DS1, KIT, LBP, LY6D, MAP3K7, MAPK3, MARCKS, NDUFA6, NDUFS4, NEO1, NLRP12, NOTCH2, NRIP1, NUMA1, ORC6, OXT, PAK1, PARD6A, PDGFC, PDIA3, PECAM1, PIK3CA, PIK3CB, PIK3CG, PIK3R1, PLK1, PPOX, PPP1R15A, PPP2R5B, PRKACB, PRKAR1A, PRKCB, PTCH2, PTEN, PTGS1, PXN, RAD17, RAD51, RAMP1, ROBO1, RPL7A, RPS6KA2, SGK2, SLC30A6, SRC, TCF7L2, TGFB1, TP63, UCP1, VPS13A

Column: pone.0056761.s009.xls-genesets-Unnamed_74
Genes (76): BRAF, CCR9, CHRM1, CIAO1, CYP1A2, EPS8, FGF19, FGF8, GCDH, GNAS, GPATCH8, HESX1, HK2, HSP90AA1, ICAM1, IGSF6, IL10RB, IL17F, IL18, ILK, INHA, INHBC, INPP5D, IRF7, KAT2B, KIR2DS2, KLK3, KMO, LRP5, MAOA, MAPK10, MAPK6, MPDZ, NDUFA7, NDUFS5, NFKB1, NINJ1, NRG1, ORC1, P2RX4, PCNA, PDGFRA, PDX1, PGF, PIK3CB, PIK3R1, PIK3R2, PKD1, PLTP, PML, PPP2R5D, PRKACG, PRKAR1B, PRKCD, PSME1, PTEN, PTGIS, PTGS2, PTHLH, PTTG1, RAC1, RAD18, RAD51C, RAMP2, RIGI, RPL8, RPS6KA3, RTN4, SIRT2, SLC30A8, SVEP1, TGFB3, TGFBR1, TRADD, VEGFA, WNT11

Column: pone.0056761.s009.xls-genesets-Unnamed_75
Genes (75): CHRM2, CLK1, CXCL5, EED, EIF2AK1, ENTPD7, ERBB2, FGF2, FGF9, GNPAT, GPRC5A, GRIN1, HELZ2, HEY1, HSP90AB1, ICAM2, IL11, IL12RB1, IL18, IL18R1, ILK, INHBA, INHBE, INS, IRF8, KIR2DS3, LTB4R, MAML1, MAPK7, MAPK8, MKLN1, NDUFA8, NDUFS6, NFKB2, NINJ2, NMBR, NRP1, P2RY1, PALS1, PDK1, PGR, PIK3CD, PIK3R2, PIK3R3, PKP1, PLK1, PMP22, PPARD, PPP2R5E, PRKAR2B, PRKCA, PRKCE, PSME2, PSPN, PTGS2, PTP4A3, PTTG2, RAC2, RAD21, RAD23A, RAD51B, RAMP3, RPL9, RPS6KA4, S100A6, SCAMP2, SCO1, SLC2A1, SLC31A1, SOD1, STAT5A, TGFBR2, TGM2, TRAF2, WNT5A

Column: pone.0056761.s009.xls-genesets-Unnamed_76
Genes (75): CCRL2, CHRM3, CLK4, EFNB1, ERBB4, FCGR3A, FGF20, FGFR1, GPT2, GRIN2A, HADHA, HEY2, HSPD1, ICAM1, ICAM3, IL11RA, IL12RB2, IL1A, IL1B, IL32, INHBB, INSL3, IRGM, ITGA10, KIR2DS4, LEFTY2, MAML2, MAPK8, MAPK9, MAS1, MMP12, MRAS, NDUFA9, NDUFS7, NFKBIA, NMUR1, NRTN, P2RY11, PDK2, PGRMC2, PIK3CG, PIK3R3, PIK3R5, PLCG1, POLR3D, PPARG, PPM1D, PPP3CA, PRKCA, PRKCG, PRKDC, PSME2, PTK2, PTN, RAC2, RAC3, RAD23A, RAD50, RAD51D, RB1, RGS10, RPL9, RPS6KA5, S100B, SCN1A, SCO2, SLC31A2, SOD2, STAT5B, TF, TGFBR2, TH, TRAF3, TRIOBP, WNT5B

Column: pone.0056761.s009.xls-genesets-Unnamed_77
Genes (73): ACKR3, BTC, CKLF, DLL1, EMILIN1, ERF, FCGR3B, FGF21, FGFR2, GRIN2C, HADHB, HEYL, HS6ST2, HSPE1, ICOS, IGFBP1, IL12A, IL13RA1, IL1B, IL6, INSR, ITGA11, KIR2DS5, LEPR, LOXL1, LTBP1, MAML3, MAPK8IP2, MARK4, MMP1, MSN, MYH10, NDUFAB1, NDUFS8, NFKBIA, NMUR2, NRCAM, NTF3, P2RY12, PDPK1, PIK3R1, PIK3R5, PLCG1, PLCG2, PPARA, PPP1R13B, PPP3CB, PRKCB, PRKCH, PRL, PTPRA, PTPRU, RAD23B, RAD52, RAP1B, RB1, RECK, RFX5, RGS11, RPL13A, RPL9, RPS6KB1, SCN1B, SEMA4D, SERPINE1, SLC39A1, SLCO1A2, SMOX, SOD3, TFRC, TJP1, TXN, ZEB1

Column: pone.0056761.s009.xls-genesets-Unnamed_78
Genes (77): ADGRE1, CMTM1, COL18A1, CXCL8, DLL1, ERG, FGF22, FGFR3, GPI, GRIN2D, GRSF1, HSPA1A, HSPH1, ICOSLG, IGSF8, IL10, IL12B, IL17C, IL1R1, IRS1, ITGA2, KDM5A, KLRC1, LEFTY2, LIPE, LOXL2, MAP1B, MAPK1, MAPK9, MED1, MMP14, MMP7, MPL, MST1R, MYH14, NDUFB1, NDUFV1, NENF, NPY1R, NTN1, OCLN, P2RY2, PIK3CA, PIK3R1, PLK2, PMEPA1, PPP1R9B, PPP2CA, PPP3CA, PPP4C, PRKCE, PRKCG, PRKCQ, PTGDR, PTTG1, RAC1, RAD50, RAD54B, RAPGEF1, RFXAP, RGS12, RHOC, RPL27, RPL9, RPS6KB2, S100B, SCN2A, SHH, SKP2, SLC39A2, SOD1, SPP1, SRXN1, TGFA, VCL, VEGFA, ZEB2

Column: pone.0056761.s009.xls-genesets-Unnamed_79
Genes (76): AHNAK, CADM1, CAMK2A, CMTM2, COL4A3, CRIPTO, DLL3, ENTPD1, EVI5, FGF23, FGFR4, GPR135, GRM1, GSTA1, HSPA6, HYOU1, IL12RB1, IL18RAP, IL1B, IL1R2, INHA, IRS2, ITGA2B, ITGAV, KLRK1, LPL, LTA, MAOB, MAP2K7, MAPK3, MAPKAPK2, MMP2, MX1, MYC, MYH9, NDUFB10, NDUFV2, NEO1, NPY2R, OPCML, P2RY4, PIK3CB, PIK3R2, PPARD, PPM1A, PPP3CB, PPP5C, PRKCA, PRKCG, PRKCZ, PRKG1, PTGER1, PTTG2, RAC1, RAD51, RAD54L, RBL1, RGS13, RHO, ROCK1, RORB, RPLP0, SCN2B, SHC1, SLC39A3, SLIT2, SMC1A, SOD2, SOX1, STEAP2, STK25, TAP1, TENM1, TNF, VIM, WAS

Column: pone.0056761.s009.xls-genesets-Unnamed_80
Genes (73): AKT1, C5AR2, CADM3, CAMK2B, CMTM3, CRIP1, DOC2A, F8, FES, FGF3, GRM5, GTPBP2, IL12RB2, IL1R1, IL1RN, IL2, INHBA, IRS4, ITGA3, ITGB3, KLRC2, LTB, MAOA, MAPKAPK3, MB, MMP9, MYC, MYL6, NDUFB11, NDUFV3, NFAT5, NOP16, NOS3, OAS1, OSGIN1, P2RY6, PARD3, PHOX2A, PIK3CB, PIK3R3, PPARG, PPP3CC, PPP5C, PPP6C, PRKCQ, PRKD1, PRKG2, PTEN, PTGS2, RAC1, RAD51C, RFC1, RGS16, ROCK1, RPLP0, S100A4, SCGB1D2, SCN3A, SDC1, SKP1, SLC39A4, SOX2, SOX3, SP1, SUOX, TAP2, TFDP1, TGFB1, TNF, TNFAIP3, TPO, WASF1, XRCC5

Column: pone.0056761.s009.xls-genesets-Unnamed_81
Genes (69): CAMK2D, CMTM4, CRTC1, CSE1L, DRD1, FGF4, FGF5, FN1, GRPR, H3-3B, HSPD1, IFIH1, IL13, IL2, IL2RA, IL4, ITGA4, JAG1, KLRD1, MAOB, MAX, ME1, NDUFB2, NFATC1, NODAL, NOS2, NPY, NRAS, PARD6B, PCCA, PIK3CG, PIK3R5, POPDC2, PPARGC1A, PPP3R1, PRKACA, PRKG1, PRKX, PSME1, PTEN, PTGDR, PTK2, PTPN11, RAD51B, RAF1, RB1, RELA, RGS2, ROCK2, RPA1, RPLP1, SCGB2A1, SCN4A, SELE, SERPINB5, SKP2, SLC39A6, STAT1, STAT3, SURF1, TAPBP, TERT, TGFB1, THPO, TNFRSF10B, TNFRSF1A, TTN, WASF2, XRCC6

Column: pone.0056761.s009.xls-genesets-Unnamed_82
Genes (72): ANOS1, BMP1, CAMK2G, CD300C, CMTM5, CSF1, DRD2, ECI2, FAS, FEZ1, FGF5, FGF6, GIT1, HEMGN, HRH1, IFNG, IL13RA1, IL20, IL6, IMP4, ITGA5, ITGA6, KDR, KRAS, ME2, MEF2C, MFNG, MGST1, NDUFB3, NFATC2, NOG, NOS3, NTF3, OCLN, PAX3, PCDH1, PDGFA, PIK3R1, PLCG1, PPARGC1B, PRIMA1, PRKACB, PRKCQ, PTGER2, PTK2B, PTPMT1, PTTG1, PYHIN1, RAD51D, RAF1, RBL1, REL, RGS20, RHO, RPA3, RPS10, SCGB2A2, SCN5A, SDCCAG8, SELL, SLC39A7, STAT1, TBXAS1, TFDP2, TGFB1, TNFSF10, TNNT1, TNR, TP53, TUBB3, TXNDC2, WASF2

Column: pone.0056761.s009.xls-genesets-Unnamed_83
Genes (70): CALD1, CMTM6, CSF1R, CXCL8, FASLG, FGF6, FSCN1, FZD9, GNA12, HELZ2, HIF1A, HRH2, IL10, IL13RA2, IL21, IL6R, IPO4, ITGA6, ITGA8, KCNIP2, KITLG, LIPE, ME3, MKNK1, NAT2, NCK2, NCR1, NDUFB4, NFATC3, NPPB, NTN1, PARD3, PCDH11X, PDGFB, PDGFC, PECR, PIK3R2, PITX2, PLCG2, PRKACG, PTGER3, PTPN6, PXN, PYCARD, RAB14, RAD52, RAF1, RAP1A, RELA, RGS3, RPS10, RPS6KA1, SCN7A, SELENOP, SELP, SERPINA3, SKP2, SLC40A1, SLK, SP110, STEAP3, TBK1, TGFB2, TNFSF10, TP53, TXNRD1, VEGFA, WASF3, WEE1, WNT1

Column: pone.0056761.s009.xls-genesets-Unnamed_84
Genes (68): CAV2, CMTM7, CSF3, FGF7, FTH1, GNA13, GRIN1, HLF, HTR2A, IL12A, IL15, IL22, IL6ST, ILK, IRF9, ITGA7, ITGA9, KCNN3, KLK3, MAP2K1, MMP7, MOS, MTHFD2, NCR2, NDUFB4, NFATC4, NNMT, NPR1, OR1D2, PARD6A, PCDH12, PIK3R3, PMP22, PPARA, PPP2CA, PPP3CA, PRKAG1, PSMC3, PTGER4, PTN, PTPRC, PYGB, RAB3A, RAD54L, RASA1, RELB, RGS4, RPS10, RPS6KA2, SCN8A, SELPLG, SERPINB5, SHC1, SMAD4, SMUG1, SOD1, SOS1, TBK1, TGFB3, TP53, TP73, TTN, TXNRD2, UGDH, VEGFC, WASL, YWHAG, YWHAH

Column: pone.0056761.s009.xls-genesets-Unnamed_85
Genes (70): AIMP2, CBL, CCL4, CMTM8, CSRP2, CTNNB1, FGF8, FLOT2, FZD3, GNG12, HDAC4, HMOX1, HTR2B, IL12B, IL15RA, IL2RA, IL7R, INS, ITGA7, ITGAL, KCNQ2, LAMA5, MAP2K2, MSMO1, MST1, MTRR, MYCL, NCR3, NDUFB5, NKD1, NUDT1, OCLN, PAFAH1B1, PARD6B, PCDHA3, PDX1, PPP2CB, PPP2R3B, PPP3CB, PRKAR1A, PSMC5, PSPN, PTGFR, PYGL, RAD9A, RASGRP1, RB1, RGS7, RIMS1, RNF113A, RPS11, RPS6KA3, RPS6KA5, SCN9A, SEMA4D, SERPINE1, SHC3, SLURP1, SMC1A, SOD2, SOS2, TDG, TGFBR1, TICAM1, TRADD, TRAF1, TRIM13, TTK, UQCRB, YES1

Column: pone.0056761.s009.xls-genesets-Unnamed_86
Genes (63): ARHGAP35, CBLB, CMKLR1, CNMD, CTBP1, EGFR, FGF9, FN1, GAB1, HDAC7, HOOK2, HTR2C, IL13, IL19, IL2RB, ITGA8, ITGAM, JUN, KLK6, KLRB1, MAPK1, MYC, NCF1, NCOR2, NDUFB6, NKD2, PAFAH1B2, PARD6G, PCDHB1, PDGFRA, PON3, PPP3CC, PRKAR1B, PTGER3, PTH2R, PTN, PYGM, RBBP8, RBL1, RELA, RGS9, RHOA, RPS12, RPS6KA4, RPS6KB1, SALL3, SCP2, SDS, SEPHS2, SERPINB5, SERPINE1, SLC1A3, SLC7A5, SORBS1, SPP1, SRC, TBC1D8, TEP1, TICAM2, TRADD, UGT1A10, UQCRC1, VCAM1

Column: pone.0056761.s009.xls-genesets-Unnamed_87
Genes (64): ACKR3, CD160, CTBP2, CXCR2, FGFR1, FOXC2, FPR2, GCG, GPR173, GSN, HSPA5, HTR4, IL15, IL2, IL2RG, ITGA9, ITGAV, JAG1, JUNB, L1CAM, LEP, MAPK10, NCF2, NCSTN, NDUFB7, NFATC4, NLK, NRG2, PAK4, PCDHB11, PDGFRB, PPID, PPP2CA, PPP3R1, PRKAR2B, PRKCA, RAF1, RARA, RBL2, REG1B, REV1, RGR, RHOC, RPRM, RPS13, RPS6KB1, RPS6KB2, SCO1, SERPINI2, SLC15A2, SLC5A7, SOCS1, SOS1, SPRR1B, TERF1, TF, TFDP1, TGFA, TIRAP, TJP1, TRAF2, UNG, UQCRH, VEGFA

Column: pone.0056761.s009.xls-genesets-Unnamed_88
Genes (62): ANOS1, COL1A2, CSF3, CTF1, FAM168A, FCGR2A, FGFR2, GFI1B, HRAS, HTR5A, IL17A, IL20, IL3, INHA, ITGAV, ITGB1, KRT1, LARGE1, LRRN2, MAPK3, MDK, NCF4, NDUFB8, NEURL1, NRAS, PALM, PCDHB12, PECAM1, PITX2, PPP2CB, PRF1, PRKCA, PRKCB, RAP1A, RARB, RBX1, RIPK1, RPA1, RPS14, RTN4, SCGB3A1, SDHA, SERPINH1, SFN, SLC18A1, SLC6A1, SOCS3, SOS2, SRC, SSTR1, STC2, STK11, TAS2R1, TERF2, TFR2, TGFB1, TIMP1, TLR1, TMEFF1, TUBA4A, XRCC1, ZMAT3

Column: pone.0056761.s009.xls-genesets-Unnamed_89
Genes (59): CCN4, COL3A1, CTNNBIP1, CX3CL1, FCGR2C, FGFR3, FOXO4, GNE, GPC4, HTR6, IFNGR1, IL18, IL20RA, IL4, INS, ITGB1, KHNYN, LAMC1, LHX1, MAPK8, MPZ, NDUFB9, NFKB1, NNT, PAK1, PCDHB14, PECAM1, PF4, PLCB1, PPP2R1A, PRKCA, PRKCB, PRKCZ, RARG, RASA1, RHOA, RIPK2, RPA3, RPS15, S100A6, SESN1, SHC1, SLC18A2, SLC6A3, SOD1, SSTR2, TAS2R13, TEC, TERF2IP, TFF1, TGFB2, TGFBR1, TIMP2, TLN1, TLR1, TMEFF2, TNF, TP53, XRCC2

Column: pone.0056761.s009.xls-genesets-Unnamed_90
Genes (61): ANGEL1, COL5A2, CUL1, FCGR2B, FGFR4, GP1BA, GRN, HTR7, IGFBP3, IL19, IL21, IL5, IQGAP1, IRAK3, ITGB1, ITGB2, LHX5, MAPK9, MMP19, MTSS1, NDUFC1, NFKB2, NOX4, PAK3, PCDHB15, PGF, PLCB2, PPP2R1B, PRKCA, PRKCG, PTEN, PTGS2, RBM14, RDX, ROCK1, RPS15A, S100B, SDHB, SEMA4A, SESN2, SLC18A3, SLC20A1, SLC6A4, SOD2, SRC, SSTR3, TAS2R14, TERT, TFF3, TGFB3, TH, TIMP3, TLR2, TNF, TNS1, TSHR, TUBA1A, VRK1, WEE1, WNT1, XRCC4

Column: pone.0056761.s009.xls-genesets-Unnamed_91
Genes (59): BEND3, CUL2, CX3CR1, FCGR3A, FIBP, GP1BB, GRPR, IKBIP, IL1B, IL21R, IL5RA, IQGAP2, IRF9, ITGB3, ITGB7, ITPKA, LHX6, LPO, MKNK1, MMP2, NCOA6, NDUFC2, NOTCH1, NQO2, PCDHB2, PLAT, PLCB3, PPP2R2A, PRKCB, PRKCI, PTK2, PYY, RAC1, RBPJ, ROCK1, ROCK2, RPS16, SDHC, SEMA4D, SESN1, SESN3, SLC1A1, SLC6A5, SSTR4, ST13, STAT1, TAS2R7, TGFA, THPO, TINF2, TLR3, TLR4, TNC, TNS1, TUBA4B, UCP1, VAV1, WNT2, XRCC5

Column: pone.0056761.s009.xls-genesets-Unnamed_92
Genes (57): CAT, CUL3, FCGR3B, FLT1, GP5, GSPT1, IL1R1, IL22, IL6, IL9R, IQGAP3, ITGB4, ITGB8, ITPKB, LIMK1, MADCAM1, MKNK2, MMP3, MMP9, NCOA6, NDUFS1, NOTCH2, P4HA2, PCDHB3, PKN1, PLAU, PLCB4, PPP2R2B, PRKCG, PTPN11, RAC1, RAC2, RPS17, RPS6KB1, SDHD, SEMA6A, SFN, SHC1, SLC1A2, SLC6A8, SMC1A, SSTR5, STAT3, TAS2R8, TBK1, TCP1, THBS1, TLR4, TNF, TNKS, TNS1, TUBA8, TXNRD1, VASP, VAV2, VCAM1, WSB1

Column: pone.0056761.s009.xls-genesets-Unnamed_93
Genes (60): CCL3, CNOT12, CUL4A, CXCL10, FOXD3, GP9, HDGF, IL1R2, IL22RA1, IL6R, IMMP2L, ITGA10, ITGB5, ITPR1, JAM2, KLRB1, LILRA2, LSAMP, MBL2, MEAK7, MMP9, NDUFS2, NEUROD1, NOTCH4, NRAS, P4HB, PCDHB4, PKN2, PLG, PORCN, PPP2R2C, PTK2B, RAC1, RAF1, RIPK3, RPS18, RPS6KB2, SELL, SERPINF1, SHC1, SLC1A3, SLC25A14, SLC6A9, SOS1, STAT5A, SUMO1, TAS2R9, THBS2, TICAM2, TLR5, TNFRSF11B, TPMT, TRHR, TRIM25, TUBB, TXNRD2, VAV2, VAV3, VCAM1, VEGFA

Column: pone.0056761.s009.xls-genesets-Unnamed_94
Genes (57): A2M, ADGRG1, CCNC, CUL5, FUT4, GPR137B, HDGFL3, IL1RN, IL22RA2, IMP3, ITGA11, ITGB6, ITPR2, JAM3, KLRD1, LAMC2, LILRB1, MAFB, MMP1, NDUFS3, NEUROD2, NOTCH3, NPPB, PCDHB6, PCK1, PPARD, PPP2R3A, PRKD1, PTGIS, PTPN11, RAF1, RB1, RNF14, RPS19, SEMA3E, SIAH1, SKP1, SLC25A27, SLC25A3, SNAP25, SNCA, SPARC, SRC, SYP, THBS4, TLR1, TLR7, TNFSF10, TNKS2, TP53, TSHR, TUBB, VAV3, VEGFA, WASL, YWHAZ, ZAP70

Column: pone.0056761.s009.xls-genesets-Unnamed_95
Genes (55): ABCB1, CDKN1A, CXCL1, CXCL11, DCAF6, FASLG, HABP2, HGF, IL2, IL23A, ITGA2, ITGB7, ITPR3, KAT2A, KLRF1, L1CAM, MAL, MMP2, NDUFS4, NEUROD4, NOTCH4, NPR1, PAM, PCK2, PECAM1, PPP2CA, PPP2R3B, PRKCQ, PTGS2, PTPN6, RASA1, RORA, RPS2, RPS6KA5, SERPINB5, SIRT1, SLAMF6, SLC25A4, SMAD1, SNAPIN, SPOCK1, SRF, TIE1, TIMP1, TLR10, TLR9, TNFSF11, TOP3A, TP73, TRAF6, TUBB1, UGT1A10, VCL, VIPR1, ZYX
